Gene lists read by software from the paper's tables and supplementary files (Rummagene). Names were converted to human gene symbols, whatever the organism studied; row order is not kept.

Genes (9): CD209, CD38, CD4, CD5, CD58, CD86, CXCR4, ICAM1, PTPRC
Column: pbio.1002011.s010.xlsx-Figure_1E-Unnamed_2
Caption: Data for graphs in Figures 1-7 and Figures S1-S9.(XLSX)  Click here for additional data file

Paper: PMC4251836
